Paper: PMC9142857
Gene lists read by software from the paper's tables and supplementary files (Rummagene). Names were converted to human gene symbols, whatever the organism studied; row order is not kept.

Column: v1.xml-Table_1-Gene_Symbol
Genes (10): ARID1B, CIC, FOXK2, POLA1, PRMT2IP, RBFOX2, RPRD2, SFPQ, TPX2, USF2

Column: v1.xml-Table_2-Gene_Symbol
Genes (10): CCDC88C, CTNNB1, EPS8, IRS2, KNL1, LMO7, LUZP1, PPP2R5D, RAB11FIP1, TMEM237
